Gene lists read by software from the paper's tables and supplementary files (Rummagene). Names were converted to human gene symbols, whatever the organism studied; row order is not kept.

Genes (17): MMP10 MMP12 MMP14 MMP15 MMP16 MMP17 MMP2 MMP20 MMP23B MMP24 MMP26 MMP27 MMP28 MMP3 MMP7 MMP8 MMP9
Column: pathogens-02-00105.nxml--MMP
Caption: six subgroups (superfamilies) based on their substrate specificity and their amino acid sequence similarity (**Table 1**)  Matrix metalloproteinase (MMP) family subgroupsMMP-1MMP-8MP-13MMP-18MMP-2MMP-9MMP-3MMP-10MMP-11MMP-7MMP-26MMP-12MMP-14MMP-15MMP-16MMP-24MMP-17MMP-25MMP-19MMP-20MMP-21MMP-23MMP-27MMP-28

Paper: PMC4235708
